Source: Rummagene, which extracts columns of genes from supplementary tables. Genes are given as human symbols even where the study used another organism, and not in the table's order.

Genes (22): UCK2, CDK1, TPX2, NUCLEOLIN, STIL, EZH2, CCNB2, EXO1, DKC1, BUB1, TOP2A, CENPF, PRC1, KIF4A, LMNB1, NUSAP1, CDC6, DDX39A, HMMR, BIRC5, AMD1, KIF11
Column: 12967_2023_4683_MOESM2_ESM.xlsx-Data_S1-Unnamed_1
Caption: be utilized for patient classification. Therefore, we conducted a joint analysis of five scRNA-seq [**2**]  Additional file 2: Data S1. Eighteen stemness signatures for stemness classification. Data S2. Prediction performances of 9- gene stemness subtype predictor based on 100 machine learning algorithms (MLs). Data S3. Details of 100 machine learning algorithms

Genes (9): YWHAB, CDK1, CDC6, CCNB1, BUB1, BUB1B, CCNB2, ANAPC11, E2F5
Column: 12967_2023_4683_MOESM2_ESM.xlsx-Data_S1-Unnamed_2

Genes (20): LMNB1, BUB1B, DLGAP5, SPC25, TIMELESS, NME1, PAICS, BIRC5, NAP1L1, KIF4A, TOP2A, CCNB2, PRDX4, TUBB, CDK1, POLD2, EZH2, HMMR, MTHFD2, DDX39A
Column: 12967_2023_4683_MOESM2_ESM.xlsx-Data_S1-Unnamed_3

Genes (33): MZT2A, NUP210, ANAPC11, UBA52, NCAPG, CCNB2, KIF20A, BUB1, TPX2, MZT2B, CENPF, SPC25, PSMA7, POLD2, HSP90AB1, H3-3A, LMNB1, HSP90AA1, H2AJ, ZWINT, CDK1, E2F5, TOP2A, TUBB, BUB1B, HMMR, CENPO, SET, BIRC5, CHMP4C, TUBB4B, CDC6, CCNB1
Column: 12967_2023_4683_MOESM2_ESM.xlsx-Data_S1-Unnamed_4

Genes (40): MZT2B, NUP210, DKC1, HSP90AA1, MZT2A, CDK1, POLD2, BLM, H2AJ, CCNB2, HSP90AB1, UBA52, ZWINT, ANAPC11, SET, BUB1B, NCAPG, CENPO, YWHAB, CENPF, KIF20A, E2F5, TUBB4B, CCNB1, TOP2A, SPC25, EXO1, BIRC5, RMI1, HMMR, PSMA7, NPM1, BUB1, CDC6, POLR2H, LMNB1, TPX2, TUBB, CHMP4C, H3-3A
Column: 12967_2023_4683_MOESM2_ESM.xlsx-Data_S1-Unnamed_5

Genes (9): ANAPC11, YWHAB, BUB1, CCNB2, AR, CDK1, CALM1, PPP3CA, CCNB1
Column: 12967_2023_4683_MOESM2_ESM.xlsx-Data_S1-Unnamed_6

Genes (17): SOD1, SLC25A10, ENO1, HMMR, CDK1, SLC25A13, TPI1, CYB5A, PPIA, BIK, CLDN3, KIF20A, TXN, ALDOA, PGK1, IDH1, LDHA
Column: 12967_2023_4683_MOESM2_ESM.xlsx-Data_S1-Unnamed_7

Genes (26): NPM1, UBA52, MAP2K6, COX6C, TXN, COXFA4, BLM, PRDX2, EXO1, COX4I1, RMI1, YWHAB, TPX2, LAMTOR1, NDRG1, COX5A, PRDX1, POLR2H, COX6A1, CCNB1, COX7A2L, COX7C, COX8A, CDK1, BIRC5, COX6B1
Column: 12967_2023_4683_MOESM2_ESM.xlsx-Data_S1-Unnamed_8

Genes (44): NDUFV2, COX7A2, NDUFB11, CCNB1, CHCHD2, COX6B1, PNPT1, UQCRQ, NOP53, NDUFB9, ENO1, COX7C, SLC25A33, LDHA, NDUFB4, RPIA, STEAP4, COX7A2L, NUPR1, PARK7, IDH1, COXFA4, UQCRH, COX4I1, GAPDH, TPI1, ALDOA, SHMT2, FBP1, PDIA5, COX6C, CDK1, AACS, BNIP3, PGK1, COX5A, CYB5A, NDUFB10, UQCR11, COX8A, COX6A1, SLC25A13, ATP5F1B, CYC1
Column: 12967_2023_4683_MOESM2_ESM.xlsx-Data_S1-Unnamed_9

Genes (27): COX7C, COX8A, UQCRH, COX6A1, NUPR1, CCNB1, NDUFB10, CHCHD2, COXFA4, NDUFB11, ATP5F1B, PARK7, NDUFB4, SLC25A33, COX6C, UQCR11, COX5A, SHMT2, COX7A2, COX6B1, NDUFB9, UQCRQ, COX7A2L, CYC1, COX4I1, NDUFV2, CDK1
Column: 12967_2023_4683_MOESM2_ESM.xlsx-Data_S1-Unnamed_10

Genes (26): COXFA4, SLC25A6, NDUFB9, COX6A1, POLR2H, UQCR11, NDUFB4, CREB3L4, COX6B1, COX6C, GPX1, ATP5MC3, NDUFB10, COX7A2, SOD1, COX7C, COX4I1, CYC1, SLC25A5, UQCRH, COX7A2L, COX8A, UQCRQ, ATP5F1B, COX5A, NDUFV2
Column: 12967_2023_4683_MOESM2_ESM.xlsx-Data_S1-Unnamed_11

Genes (30): UQCRQ, ATP5F1B, CHCHD2, NUPR1, SLC25A33, COX5A, NDUFB9, NOP53, COX6A1, BNIP3, CYC1, CCNB1, UQCRH, CDK1, COX6B1, IDH1, COXFA4, UQCR11, NDUFB10, SHMT2, COX7A2, NDUFV2, NDUFB11, COX7C, PARK7, COX4I1, COX8A, COX6C, COX7A2L, NDUFB4
Column: 12967_2023_4683_MOESM2_ESM.xlsx-Data_S1-Unnamed_12

Genes (32): COX6C, UQCR11, UQCRH, NDUFB10, BNIP3, PARK7, COX6B1, NDUFB11, CDK1, COXFA4, COX7A2, COX8A, PNPT1, SHMT2, UQCRQ, COX4I1, CYC1, COX6A1, NDUFV2, NOP53, IDH1, NDUFB9, COX7C, COX7A2L, NUPR1, CCNB1, COX5A, SLC25A13, ATP5F1B, SLC25A33, CHCHD2, NDUFB4
Column: 12967_2023_4683_MOESM2_ESM.xlsx-Data_S1-Unnamed_13

Genes (22): PARK7, CDK1, NDUFB4, NDUFV2, COXFA4, COX6A1, NDUFB9, NDUFB10, COX6C, COX5A, UQCR11, COX6B1, CCNB1, COX7A2, COX8A, UQCRQ, COX7A2L, COX7C, CHCHD2, CYC1, COX4I1, UQCRH
Column: 12967_2023_4683_MOESM2_ESM.xlsx-Data_S1-Unnamed_14

Genes (29): IMPDH2, CCT3, PPM1G, NME1, CYC1, SET, PGK1, CANX, RACK1, NPM1, GNL3, PPIA, SLC25A3, HNRNPA1, GLO1, COX5A, AIMP2, PRDX4, PABPC1, POLD2, EEF1B2, LDHA, HSP90AB1, NAP1L1, SRM, NOP16, PSMA7, DDX21, HSPD1
Column: 12967_2023_4683_MOESM2_ESM.xlsx-Data_S1-Unnamed_15

Genes (23): CHCHD2, NDUFV2, COX5A, CYC1, CDK1, CCNB1, COX8A, COX7A2, COX6C, COXFA4, SLC25A13, COX7C, NDUFB10, UQCRH, COX7A2L, UQCRQ, COX4I1, NDUFB4, UQCR11, COX6B1, COX6A1, PARK7, NDUFB9
Column: 12967_2023_4683_MOESM2_ESM.xlsx-Data_S1-Unnamed_16

Genes (29): GAPDH, ASNS, DHCR24, NUPR1, TPI1, MTHFD2, PPIA, PRDX1, PGK1, ELOVL5, XBP1, IDH1, DDX39A, HSP90B1, BUB1, NIBAN1, SCD, RDH11, SLC7A11, TM7SF2, SHMT2, ENO1, ALDOA, ACSL3, CALR, LDHA, SDF2L1, HSPD1, CANX
Column: 12967_2023_4683_MOESM2_ESM.xlsx-Data_S1-Unnamed_17

Genes (48): GPX1, COX6C, MAP2K6, H3-3A, SLC7A11, EXOSC5, TBL1XR1, HSP90AA1, PSMA7, HSP90AB1, ATP6V0B, DNAJC3, COX6B1, COX6A1, ST13, NUP210, SLC46A1, LMNB1, UBA52, IDH1, HSP90B1, FAU, COX7A2L, COX4I1, PRDX1, AR, CREB3L4, CALR, ASNS, COX8A, P4HB, TXN, EIF2AK1, TUBB4B, LAMTOR1, H2AJ, SOD1, XBP1, PRDX2, COX7C, EZH2, ANAPC11, COX5A, H1-0, COXFA4, SRPRB, EXOSC4, PDIA5
Column: 12967_2023_4683_MOESM2_ESM.xlsx-Data_S1-Unnamed_18

Genes (9): DLGAP5, TOP2A, SKA3, KIF4A, BUB1, TPX2, NCAPG, CDK1, HMMR
Column: 12967_2023_4683_MOESM1_ESM.docx-4-Symbol
Caption: The workflow of this study is depicted in Additional file **1**  Additional file 1: Table S1. Characteristics of scRNA-seq datasets and bulk RNA-seq datasets enrolled in this study. Table S2. Details of 9-gene stemness subtype predictor. Figure S1. The holistic design of the current study. Figure S2. Uniform manifold approximation and projection (UMAP) of all cells captured across 5 single-cell RNA-seq (scRNA-seq) datasets. Figure S3. Correlation of stemness levels with clinical, pathological, and molecular features in patients with prostate cancer (PCA). Figure S4. Correlation of stemness levels with tumor immune microenvironment (TIME) in PCA patients. Figure S5. Development of 18 signatures for stemness classification. Figure S6. Identification of three PCA stemness subtypes based on stemness signatures. Figure S7. Comparison of molecular features among three PCA stemness subtypes. Figure S8. Signaling pathways and functional annotations of three PCA stemness subtypes. Figure S9. Comparison of drug sensitivities and TIME patterns among three PCA stem subtypes. Figure S10. Construction of stemness subtype predictor. Figure S11. Validation of stemness subtype predictor. Figure S12. Conservation of the three stemness subtypes in pan-tumors. Figure S13. The impact of three pan-cancer stemness subtypes on ICB treatment and their predictive performance for ICB efficacy. Additional Remarks A-G. Methods S1

Paper: PMC10629187
